Source: Rummagene, which extracts columns of genes from supplementary tables. Genes are given as human symbols even where the study used another organism, and not in the table's order.

Genes (35): IL26, IL7R, IL5RA, IRF9, IFNE, PRLR, LIFR, IL24, IL21R, IL2RA, IFNG, IL12RB1, IFNA1, IL15RA, IL22RA2, IL10, TPO, SOCS1, OSMR, CSF2, CSF3, IL19, EPO, IL13RA2, IL11, CNTFR, IFNK, CBLB, PIK3CD, SPRY4, CSF3R, IL12RB2, IL11RA, OSM, IL22
Column: 12935_2021_1808_MOESM7_ESM.docx-0-PROBE
Caption: found that CENPK expression was related to c-MYC target and cell cycle function. (Fig. **7**)  Additional file 7. Table S3. HALLMARK_IL6_ JAK_STAT3_SIGNALING Gene Set Enrichment

Paper: PMC7931557
